Paper: PMC10698104
Gene lists read by software from the paper's tables and supplementary files (Rummagene). Names were converted to human gene symbols, whatever the organism studied; row order is not kept.

Column: 11259_2023_10135_MOESM1_ESM.docx-6-Parameters2
Caption: dietary treatment, breed and sex on histomorphology of the ileum was observed (supplementary Table **1**)  Supplementary Material 1
Genes (8): CLDN5 IL17A IL18 IL2 IL10 IL6 MUC2 IL4

Column: 11259_2023_10135_MOESM1_ESM.docx-7-Parameters1
Caption: dietary treatment, breed and sex on histomorphology of the ileum was observed (supplementary Table **1**)  Supplementary Material 1
Genes (8): IL6 CLDN5 IL1B MUC2 IL18 IL2 IL10 IL4
